Paper: PMC12592360
Gene lists read by software from the paper's tables and supplementary files (Rummagene). Names were converted to human gene symbols, whatever the organism studied; row order is not kept.

Column: 41598_2025_22674_MOESM1_ESM.xlsx-Occurrences_results_table-Gene
Genes (518): A2M ABHD14B ACAT2 ACTA1 ACTB ACTBL2 ACTC1 ACTG1 ACTN1 ACTN4 ACTR2 ACTR3 ADAMDEC1 AFP AHCY AHNAK AHSG ALAD ALB ALDH9A1 ALDOA ALDOB ALDOC AMBP AMY1B ANGPTL3 ANP32A ANP32B ANXA1 ANXA11 ANXA2 ANXA5 ANXA6 AP1G1 APEX1 APLP2 APOA1 APOA4 APOB APOC3 APOE APOH APOM APP APRT ARF3 ARF4 ARHGDIA ARHGDIB ARL8B ARPC1B ARPC2 ARPC3 ARPC4 ARPC5 ARPC5L ATP5F1B ATP6V1A ATP6V1B1 ATP6V1E1 B2M B4GAT1 BHMT BHMT2 BLVRA BLVRB BZW1 C1QTNF3 C3 C4A C5 C7 C8B C9 CA2 CAB39 CACYBP CALM1 CALR CAP1 CAPG CAPN2 CAPNS1 CAPZA1 CAPZA2 CAPZB CAT CCL2 CCL3 CCL5 CCL8 CCT2 CCT3 CCT4 CCT5 CCT6A CCT7 CCT8 CD44 CDC37 CDC42 CDH11 CDH5 CDH6 CEP164 CFB CFD CFI CFL1 CHI3L1 CLEC11A CLEC3B CLIC1 CLTC CNTN1 COL11A1 COL12A1 COL15A1 COL1A1 COL1A2 COL21A1 COL2A1 COL3A1 COL5A1 COL6A1 COL6A3 COMP COPB1 COPG1 CORO1A CORO1B COTL1 CP CPN1 CPQ CREG1 CSF1 CSN1S1 CSN2 CTPS1 CTSB CTSC CTSD CTSH CTSL CTSS CTSZ CXCL10 CXCL8 CXCL9 CYRIB DCD DDX39B DDX3X DPYSL2 EEF1A1 EEF1B2 EEF1D EEF1G EEF2 EFEMP1 EFHD2 EHD3 EIF1 EIF2S1 EIF4A1 EIF5 EIF5A EML2 ENO1 ENO3 EZR F10 F13A1 F2 F5 FABP5 FAP FARSA FARSB FASN FBLN1 FERMT3 FGB FGG FKBP3 FLNA FMOD FN1 FSCN1 FUBP1 FUS G3BP1 GAPDH GC GDF15 GDI2 GGH GLIPR2 GLO1 GMFG GNAI2 GNB1 GOLM1 GPC4 GPX3 GSN GSTA1 GSTM1 GSTP1 H1-4 H2AC21 H2AC4 H2BC11 H2BC12 H3C1 H4C1 HBA2 HBB HBE1 HCLS1 HDGF HGFAC HLA-A HLA-B HMGB1 HMGB2 HNRNPA1 HNRNPA2B1 HNRNPA3 HNRNPAB HNRNPC HNRNPD HNRNPH1 HNRNPK HNRNPL HNRNPM HSP90AA1 HSP90AB1 HSP90B1 HSPA13 HSPA1A HSPA4 HSPA5 HSPA8 HSPB1 HSPE1 HSPG2 ICAM1 ICOSLG IDH1 IDO1 IGF2R IGFALS IGFBP2 IGFBP3 IGFBP7 IL1B IL4I1 ILF2 ILK IMPDH2 INHBA IQGAP1 ITGB1 ITGB2 ITIH1 ITIH2 ITIH3 ITIH4 KARS1 KIF20B KLKB1 KNG1 KPNB1 KRT1 KRT10 KRT14 KRT2 KRT5 KRT6C KRT9 LAMB1 LAP3 LASP1 LCAT LCP1 LDHA LDHB LGALS3BP LMNA LPL LRP1 LRRC8D LRRFIP1 LTF LUM MACROH2A1 MAPRE1 MARCKS MMP1 MMP14 MMP2 MMP9 MSN MST1 MX1 MYH9 MYL12B MYL6 NACA NACA2 NAP1L1 NCAM1 NEO1 NME1 NME2 NPM1 NRP1 NUCB1 NUCLEOLIN OGN OLA1 OSTF1 P4HB PA2G4 PACSIN2 PAFAH1B2 PAK2 PARVB PCBP1 PCDH12 PDCD6IP PDIA3 PDIA6 PEBP1 PEPD PFN1 PGAM2 PGD PGK1 PHGDH PKM PLEK PLG PLTP PLXDC2 POSTN POTEF PPIA PPIB PPIE PPIH PPP1CC PPP2R1A PPT1 PRDX1 PRDX2 PRDX5 PRDX6 PRG4 PRMT1 PROS1 PRSS3 PSAP PSMA1 PSMA2 PSMA3 PSMA4 PSMA5 PSMA6 PSMA7 PSMB1 PSMB10 PSMB2 PSMB3 PSMB4 PSMB5 PSMB6 PSMB8 PSMB9 PSMD11 PSMD5 PSMD6 PSMD7 PSME1 PSME2 PSME3 PTBP1 PTGR1 PTMA PTX3 PYGL PZP QSOX1 RAB10 RAB11A RAB14 RAB2A RAB5A RAB7A RAC2 RACK1 RAN RAP1A RAP1B RBBP4 RBM3 RBM8A RBP4 RCN3 RGN RNH1 RPL10A RPL11 RPL12 RPL14 RPLP0 RPLP1 RPLP2 RPS10 RPS12 RPS13 RPS14 RPS15A RPS16 RPS18 RPS20 RPS21 RPS23 RPS25 RPS3 RPS4X RPS7 RPS9 RPSA RSU1 S100A11 S100A4 S100A9 SAR1A SDC4 SDCBP SEPTIN2 SEPTIN6 SERPINA10 SERPINA7 SERPINC1 SERPIND1 SERPINE2 SERPINF1 SERPINF2 SERPING1 SERPINH1 SETSIP SFPQ SHBG SND1 SNRPA SNRPD2 SNRPD3 SNRPE SNRPF SPARC SPARCL1 SPP1 SRGN SRP14 SSB ST13 STIP1 SYNCRIP TAGLN2 TALDO1 TCP1 TGFBI THBS1 THBS4 TIMP1 TKT TLN1 TMA7B TNC TNF TNFAIP6 TPI1 TPM3 TPM4 TPT1 TTR TUBA1B TUBA4A TUBB TUBB1 TUBB4B TUBB6 TXN TXNRD1 TYMP UBA1 UBAC2 UBB VASP VCL VCP VIM VTN WARS1 WDR1 XPO1 XRCC5 XRCC6 YARS1 YWHAB YWHAE YWHAG YWHAQ YWHAZ

Column: 41598_2025_22674_MOESM1_ESM.xlsx-M1-specific_proteins-preferredName
Genes (48): ANXA11 APRT ARL8B ATP6V1B1 BZW1 CCL2 CCL3 CCL5 CCL8 CCT5 CXCL10 CXCL9 EIF5 FARSA FARSB FUBP1 G3BP1 GSTM1 HNRNPL HNRNPM IDO1 IL1B INHBA KARS1 LRRFIP1 MX1 NACA2 OSTF1 PPIH PSMB10 PSMD11 PSMD6 PSME3 RBBP4 RBM3 RBM8A RNH1 RPL14 RPLP1 RPS21 SNRPA SNRPF SRP14 TNF TNFAIP6 TXN TYMP YARS1

Column: 41598_2025_22674_MOESM1_ESM.xlsx-M1_M0overlap_HEATMAP_z-score-Gene
Genes (87): AHNAK ANP32A ANXA6 APP ATP5F1B B2M CA2 CACYBP CAPG CAPN2 CHI3L1 COPB1 CORO1B CREG1 CTPS1 CTSB CTSH CTSL CTSS CXCL8 EZR FASN FKBP3 FUS GDF15 H2AC21 H2BC11 H3C1 HCLS1 HDGF HLA-A HLA-B HNRNPA1 HNRNPA3 HNRNPAB HNRNPC HNRNPH1 HSPA4 HSPE1 ICAM1 IL4I1 ILF2 IMPDH2 ITGB2 LGALS3BP LMNA LPL MACROH2A1 MMP1 MMP14 MMP9 NUCLEOLIN OLA1 PLEK PPT1 PRMT1 PRSS3 PSAP PSMB4 PSMB6 PSME2 PTBP1 PTX3 RACK1 RPL10A RPL11 RPS13 RPS20 RPS23 RPS25 RPS3 RPS4X RPS9 SDC4 SDCBP SERPINE2 SETSIP SFPQ SNRPD2 SNRPE SRGN SSB SYNCRIP TIMP1 VCP XRCC5 XRCC6

Column: 41598_2025_22674_MOESM1_ESM.xlsx-M1_M0overlap_VOLCANO_PLOT-Gene_Name
Genes (85): AHNAK ANP32A ANXA6 APP ATP5F1B B2M CA2 CACYBP CAPG CAPN2 COPB1 CORO1B CREG1 CTPS1 CTSB CTSH CTSL CTSS CXCL8 EZR FASN FKBP3 FUS GDF15 H2AC21 H2BC11 H3C1 HCLS1 HDGF HLA-A HLA-B HNRNPA1 HNRNPA3 HNRNPAB HNRNPC HNRNPH1 HSPA4 HSPE1 ICAM1 IL4I1 ILF2 IMPDH2 ITGB2 LGALS3BP LMNA MACROH2A1 MMP1 MMP14 MMP9 NUCLEOLIN OLA1 PLEK PPT1 PRMT1 PRSS3 PSAP PSMB4 PSMB6 PSME2 PTBP1 PTX3 RACK1 RPL10A RPL11 RPS13 RPS20 RPS23 RPS25 RPS3 RPS4X RPS9 SDC4 SDCBP SERPINE2 SETSIP SFPQ SNRPD2 SNRPE SRGN SSB SYNCRIP TIMP1 VCP XRCC5 XRCC6

Column: 41598_2025_22674_MOESM1_ESM.xlsx-M1M0_Upsecretion_significance-Gene_Name
Genes (39): AHNAK ANP32A ANXA6 CA2 CACYBP CAPG COPB1 CTPS1 FASN FUS HDGF HNRNPA1 HNRNPAB HNRNPC HNRNPH1 HSPE1 ICAM1 LGALS3BP LMNA MACROH2A1 NUCLEOLIN PRMT1 PTBP1 RACK1 RPS13 RPS20 RPS23 RPS25 RPS9 SERPINE2 SETSIP SFPQ SNRPD2 SNRPE SRGN SSB SYNCRIP VCP XRCC5

Column: 41598_2025_22674_MOESM2_ESM.pdf-10-Unnamed_4
Genes (5): APEX1 MGMT MPG MSH2 MSH6
